Paper: PMC12878677
Gene lists read by software from the paper's tables and supplementary files (Rummagene). Names were converted to human gene symbols, whatever the organism studied; row order is not kept.

Column: mmc4.xlsx-S18-Table_S18_Significant_summary_statistics_of_transcriptome-wide_association_studies
Genes (61): AMZ1, ANKS1A, ARHGAP27, ARHGEF12, ARL17B, B3GALT9, BACE1, BOLA2, C2CD2, CABYR, CCDC88A, CELF1, CHD6, CORO6, CORO7, CRHR1, EFCAB5, EFEMP1, EPM2A, ESR2, ETV4, EXT2, FADS1, FMNL1, GRM1, HEY2, HMBOX1, IFT70A, KIAA1958, LRRC37A, LRRC37A2, MEN1, NEU1, NPIPB11, NPIPB12, NPIPB13, NRSN1, NSF, NSRP1, OSBPL1A, PLEKHM1, POGZ, PSD2, PSMC3, PYGM, RPP25, RRAS2, SF1, SHPRH, SLCO1A2, SLX1B, SOD3, SPPL2C, SSH2, TBC1D10B, TMEM258, TNFRSF11B, TXK, YKT6, ZIC4, ZNF568

Column: mmc4.xlsx-S18-Unnamed_1
Genes (60): AMZ1, ANKS1A, ARHGAP27, ARHGEF12, ARL17B, B3GALT9, BACE1, BOLA2, C2CD2, CABYR, CCDC88A, CELF1, CHD6, CORO6, CORO7, CRHR1, EFCAB5, EFEMP1, EPM2A, ESR2, ETV4, EXT2, FADS1, FMNL1, GRM1, HEY2, HMBOX1, IFT70A, KIAA1958, LRRC37A, LRRC37A2, MEN1, NEU1, NPIPB11, NPIPB13, NRSN1, NSF, NSRP1, OSBPL1A, PLEKHM1, POGZ, PSD2, PSMC3, PYGM, RPP25, RRAS2, SF1, SHPRH, SLCO1A2, SLX1B, SOD3, SPPL2C, SSH2, TBC1D10B, TMEM258, TNFRSF11B, TXK, YKT6, ZIC4, ZNF568

Column: mmc4.xlsx-S20-Table_S20_SMR_analysis_results_for_proteins_that_were_significantly_identified_in_PWAS
Genes (10): EFEMP1, GIT1, LAYN, MAPT, NSF, PSMB4, PYGM, RRAS2, SOD3, SSH2
